Paper: PMC11637276
Source: Rummagene, which extracts columns of genes from supplementary tables. Genes are given as human symbols even where the study used another organism, and not in the table's order.

Column: pbio.3002930.s017.xlsx-Supplementary_Table_1-Unnamed_1
Genes (881): AAK1 ABI1 ABL1 ABL2 ACP1 ACP2 ACP3 ACP4 ACP5 ACP6 ACVR1 ACVR1B ACVR1C ACVR2A ACVR2B ACVRL1 ACYP1 ACYP2 ADAM9 ADCK1 ADCK2 ADCK5 ADK ADRA1A ADRA1B ADRB2 AGTR2 AK1 AK2 AK3 AK5 AK7 AKAP1 AKAP13 AKAP3 AKAP4 AKAP5 AKAP6 AKAP7 AKAP8 AKT1 AKT2 AKT3 ALDH18A1 ALK ALPG ALPI ALPK2 ALPK3 ALPL ALPP AMHR2 ANGPT4 ANKK1 ANP32E APPL1 ARAF ATM ATR AURKA AURKB AURKC AVPR1A AVPR1B AXL AZU1 BCKDK BCR BDKRB2 BLK BLNK BMP2K BMPR1A BMPR1B BMPR2 BMX BPNT1 BRAF BRD2 BRDT BRSK2 BTK BUB1 BUB1B CALM3 CAMK1 CAMK1D CAMK1G CAMK2A CAMK2B CAMK2D CAMK2G CAMK4 CAMKK1 CAMKK2 CARD10 CARD14 CASK CCL2 CCL4 CD3E CD4 CD7 CDADC1 CDC14A CDC14B CDC25A CDC25B CDC25C CDC42BPA CDC42BPB CDC42BPG CDC42SE2 CDC7 CDK10 CDK11A CDK11B CDK12 CDK13 CDK14 CDK15 CDK16 CDK17 CDK18 CDK2 CDK20 CDK3 CDK4 CDK5 CDK5R1 CDK5R2 CDK5RAP1 CDK5RAP3 CDK6 CDK7 CDK8 CDK9 CDKL1 CDKL2 CDKL3 CDKL5 CDKN1A CDKN1B CDKN1C CDKN2B CDKN2C CDKN2D CERK CERT1 CHEK1 CHEK2 CHKA CHKB CHRM1 CHUK CILK1 CILP CINP CIT CKB CKM CKMT2 CKS1B CKS2 CLK1 CLK2 CLK3 CLK4 CMPK1 CNKSR1 COASY COPB2 COQ8B CRKL CSF1R CSK CSNK1A1 CSNK1A1L CSNK1D CSNK1E CSNK1G1 CSNK1G2 CSNK1G3 CSNK2A1 CSNK2A2 CSNK2B CTDP1 CTDSPL2 CXCL10 DAPK1 DAPK2 DAPK3 DCK DCLK1 DDR1 DDR2 DGKA DGKB DGKD DGKE DGKG DGKI DGKQ DGKZ DGUOK DLG1 DLG2 DLG3 DLG4 DMPK DNAJC3 DNAJC6 DOK1 DTYMK DUSP1 DUSP10 DUSP11 DUSP12 DUSP14 DUSP15 DUSP18 DUSP19 DUSP2 DUSP21 DUSP22 DUSP23 DUSP3 DUSP4 DUSP5 DUSP6 DUSP7 DUSP8 DUT DYRK1A DYRK1B DYRK2 DYRK3 DYRK4 EDN2 EEF2K EGFR EIF2AK1 EIF2AK2 EIF2AK3 EIF2AK4 ELP1 ENPP1 ENPP2 ENPP3 ENPP4 ENPP5 ENPP6 ENPP7 EPHA1 EPHA2 EPHA3 EPHA4 EPHA5 EPHA6 EPHA7 EPHA8 EPHB1 EPHB2 EPHB3 EPHB4 EPHB6 EPM2A ERBB2 ERBB3 ERBB4 ERN1 ETNK1 EXOSC10 FASTK FBP1 FBP2 FCSK FER FES FGFR1 FGFR2 FGFR3 FGFR4 FGR FHIT FLT1 FLT3 FLT4 FN3K FN3KRP FRK FRMPD2 FXN FYB1 FYN GAK GALK1 GALK2 GAP43 GCK GFRA2 GK GK2 GMFB GMFG GNE GRK1 GRK2 GRK3 GRK4 GRK5 GRK6 GRK7 GSK3A GSK3B GTF2H1 GUCY2C GUCY2D GUCY2F GUK1 HACD1 HASPIN HCK HIPK1 HIPK2 HIPK3 HIPK4 HK1 HK2 HK3 HSPB8 HUNK IGBP1 IGF1R IKBKB IKBKE IL2 ILK ILKAP IMPA1 IMPA2 INPP1 INPP4B INPP5B INPP5D INPP5J INSR INSRR IP6K1 IP6K2 IP6K3 IPMK IRAK1 IRAK2 IRAK3 IRS1 ITGB1BP1 ITK ITPK1 ITPKA ITPKB ITPKC JAK1 JAK2 JAK3 KALRN KDR KHK KIF13B KIT KSR2 LAMTOR3 LATS1 LATS2 LCK LCP2 LIMK1 LIMK2 LMTK1 LMTK2 LMTK3 LRRK1 LTK LYN MAGI3 MAK MALT1 MAP2K1 MAP2K2 MAP2K3 MAP2K4 MAP2K5 MAP2K6 MAP2K7 MAP3K1 MAP3K10 MAP3K11 MAP3K12 MAP3K13 MAP3K14 MAP3K2 MAP3K20 MAP3K3 MAP3K4 MAP3K5 MAP3K6 MAP3K7 MAP3K8 MAP3K9 MAP4K1 MAP4K2 MAP4K3 MAP4K4 MAP4K5 MAPK1 MAPK10 MAPK11 MAPK12 MAPK13 MAPK14 MAPK15 MAPK3 MAPK4 MAPK6 MAPK7 MAPK8 MAPK8IP1 MAPK8IP2 MAPK8IP3 MAPK9 MAPKAPK2 MAPKAPK3 MAPKAPK5 MARCHF4 MARK1 MARK2 MARK3 MARK4 MAST2 MAST3 MASTL MATK MBIP MECOM MELK MERTK MET MINK1 MINPP1 MKNK1 MKNK2 MOS MPP1 MPP2 MPP3 MPZL1 MRC2 MST1R MTM1 MTMR1 MTMR2 MTMR3 MTMR4 MTMR7 MTOR MUSK MVD MVK MYLK MYLK2 MYO3A MYO3B NAGK NBEA NEK1 NEK11 NEK2 NEK3 NEK4 NEK6 NEK7 NEK8 NEK9 NLK NME1 NME2 NME3 NME4 NME5 NME6 NME7 NME8 NPR1 NPR2 NRBP1 NRBP2 NRG3 NTF4 NTRK1 NTRK2 NTRK3 NUAK1 NUAK2 OCRL OSR1 PACSIN1 PAK1 PAK2 PAK3 PAK4 PAK5 PAK6 PANK1 PANK3 PANK4 PAPSS1 PAPSS2 PASK PBK PCK1 PCK2 PDGFRA PDGFRB PDIK1L PDK1 PDK2 PDK3 PDK4 PDLIM5 PDP1 PDP2 PDPK1 PDXK PFKFB1 PFKFB2 PFKFB3 PFKFB4 PFKL PFKM PFKP PGK1 PGK2 PHKA1 PHKA2 PHKG1 PHKG2 PHPT1 PI4K2A PI4K2B PI4KA PI4KB PICK1 PIK3C2A PIK3C2B PIK3C2G PIK3CA PIK3CB PIK3CG PIK3R1 PIK3R2 PIK3R3 PIK3R4 PIM1 PIM2 PINK1 PIP4K2A PIP4K2B PIP4K2C PIP5K1A PIP5KL1 PITPNM3 PKIA PKIB PKLR PKM PKMYT1 PKN1 PKN2 PKN3 PLK1 PLK2 PLK3 PLK4 PLPP1 PLPP2 PLPP3 PLPPR4 PMVK PNKP PON1 PON2 PPEF1 PPEF2 PPM1A PPM1B PPM1D PPM1E PPM1F PPM1G PPM1L PPME1 PPP1CA PPP1CB PPP1CC PPP1R11 PPP1R16B PPP1R1B PPP1R2 PPP1R2C PPP1R3C PPP1R7 PPP1R8 PPP2CA PPP2CB PPP2R1A PPP2R2A PPP2R2B PPP2R3A PPP2R3B PPP2R5A PPP2R5B PPP2R5C PPP2R5D PPP2R5E PPP3CA PPP3CC PPP3R1 PPP4C PPP5C PPP6C PRKAA1 PRKAA2 PRKACA PRKACB PRKACG PRKAG1 PRKAG3 PRKAR1A PRKAR2A PRKAR2B PRKCA PRKCB PRKCD PRKCE PRKCG PRKCH PRKCI PRKCQ PRKCSH PRKCZ PRKD1 PRKD2 PRKD3 PRKDC PRKG1 PRKG2 PRKRA PRKX PRP4K PRPS1 PRPS1L1 PRPS2 PRPSAP1 PRPSAP2 PSKH1 PSKH2 PSPH PTEN PTK2 PTK2B PTK6 PTK7 PTP4A1 PTP4A2 PTP4A3 PTPA PTPDC1 PTPN1 PTPN11 PTPN12 PTPN13 PTPN14 PTPN18 PTPN2 PTPN21 PTPN22 PTPN23 PTPN3 PTPN4 PTPN5 PTPN6 PTPN7 PTPN9 PTPRA PTPRB PTPRC PTPRD PTPRE PTPRF PTPRG PTPRH PTPRJ PTPRK PTPRM PTPRN PTPRN2 PTPRO PTPRR PTPRS PTPRT PTPRU PTPRZ1 PXK RAC1 RAF1 RAPGEF3 RAPGEF4 RASGRF2 RBKS RET RFK RIOK1 RIOK3 RIPK1 RIPK2 RIPK3 RIPK4 RNASEL RNGTT ROCK1 ROCK2 ROR1 ROR2 ROS1 RP2 RPRD1A RPS6KA1 RPS6KA2 RPS6KA3 RPS6KA4 RPS6KA5 RPS6KA6 RPS6KB1 RPS6KB2 RPS6KC1 RPS6KL1 RWDD2A RYK SAG SBF1 SCYL1 SCYL3 SEPHS1 SEPHS2 SGK1 SGK2 SGK3 SHC1 SHPK SIK2 SKAP1 SLK SMAD7 SMG1 SNRK SOCS1 SOCS5 SPA17 SPEG SPHK1 SPHK2 SQSTM1 SRC SRMS SRPK1 SRPK2 SRPK3 SSH3 STK10 STK11 STK16 STK17A STK17B STK24 STK25 STK3 STK31 STK32A STK32B STK32C STK33 STK35 STK36 STK38 STK38L STK39 STK4 STRADA STRADB STYK1 STYX STYXL1 SYK SYNJ1 SYNJ2 TAB1 TAF1 TAF1L TAOK3 TBK1 TEC TEK TESK1 TESK2 TEX14 TGFBR1 TGFBR2 THNSL1 TIE1 TJP2 TK1 TK2 TLK1 TLK2 TLR1 TLR3 TLR4 TLR6 TNFRSF10A TNIK TNK1 TNK2 TNNI3K TNS3 TP53RK TPK1 TPTE TPTE2 TRAT1 TRIB1 TRIB2 TRIB3 TRIO TRPM6 TRPM7 TSKS TSSK2 TSSK3 TSSK6 TTBK1 TTBK2 TTK TTN TWF1 TWF2 TXK TYK2 TYRO3 UCK1 UCKL1 UGP2 UHMK1 ULK1 ULK2 ULK4 VRK1 VRK2 VRK3 WEE1 WHR1 WIF1 WNK1 WNK2 WNK3 WNK4 XYLB YES1 YWHAH YWHAQ ZAP70 ZEB2

Column: pbio.3002930.s021.xlsx-Supplementary_table_5-Unnamed_2
Genes (7): ITGA2 ITGB1 MAP3K1 MAPK11 NTF4 PAK1 PPP2R1A

Column: pbio.3002930.s023.xlsx-Fig_1B-CDKN3
Genes (886): AAK1 ABI1 ABL1 ABL2 ACP1 ACP2 ACP3 ACP4 ACP5 ACP6 ACVR1 ACVR1B ACVR1C ACVR2A ACVR2B ACVRL1 ACYP1 ACYP2 ADAM9 ADCK1 ADCK2 ADCK5 ADK ADRA1A ADRA1B ADRB2 AGTR2 AK1 AK2 AK3 AK5 AK7 AKAP1 AKAP11 AKAP13 AKAP3 AKAP4 AKAP5 AKAP6 AKAP7 AKAP8 AKT1 AKT2 AKT3 ALDH18A1 ALK ALPG ALPI ALPK2 ALPK3 ALPL ALPP AMHR2 ANGPT4 ANKK1 ANP32E AP3D1 APPL1 ARAF ATM ATR AURKA AURKB AURKC AVPR1A AVPR1B AXL AZU1 BCKDK BCR BDKRB2 BLK BLNK BMP2K BMPR1A BMPR1B BMPR2 BMX BPNT1 BRAF BRD2 BRDT BRSK2 BTK BUB1 BUB1B CALM3 CAMK1 CAMK1D CAMK1G CAMK2A CAMK2B CAMK2D CAMK2G CAMK4 CAMKK1 CAMKK2 CARD10 CARD14 CASK CCL2 CCL4 CD3E CD4 CD7 CDADC1 CDC14A CDC14B CDC25A CDC25B CDC25C CDC42BPA CDC42BPB CDC42BPG CDC42SE2 CDC7 CDK10 CDK11A CDK11B CDK12 CDK13 CDK14 CDK15 CDK16 CDK17 CDK18 CDK2 CDK20 CDK3 CDK4 CDK5 CDK5R1 CDK5R2 CDK5RAP1 CDK5RAP3 CDK6 CDK7 CDK8 CDK9 CDKL1 CDKL2 CDKL3 CDKL5 CDKN1A CDKN1B CDKN1C CDKN2B CDKN2C CDKN2D CDKN3 CERK CERT1 CHEK1 CHEK2 CHKA CHKB CHRM1 CHUK CILK1 CILP CINP CIT CKB CKM CKMT2 CKS1B CKS2 CLK1 CLK2 CLK3 CLK4 CMPK1 CNKSR1 COASY COPB2 COQ8B CRKL CSF1R CSK CSNK1A1 CSNK1A1L CSNK1D CSNK1E CSNK1G1 CSNK1G2 CSNK1G3 CSNK2A1 CSNK2A2 CSNK2B CTDP1 CTDSPL2 CXCL10 DAPK1 DAPK2 DAPK3 DCK DCLK1 DDR1 DDR2 DGKA DGKB DGKD DGKE DGKG DGKI DGKQ DGKZ DGUOK DLG1 DLG2 DLG3 DLG4 DMPK DNAJC3 DNAJC6 DNM1 DOK1 DTYMK DUSP1 DUSP10 DUSP11 DUSP12 DUSP14 DUSP15 DUSP18 DUSP19 DUSP2 DUSP21 DUSP22 DUSP23 DUSP3 DUSP4 DUSP5 DUSP6 DUSP7 DUSP8 DUT DYRK1A DYRK1B DYRK2 DYRK3 DYRK4 EDN2 EEF2K EGFR EIF2AK1 EIF2AK2 EIF2AK3 EIF2AK4 ELP1 ENPP1 ENPP2 ENPP3 ENPP4 ENPP5 ENPP6 ENPP7 EPHA1 EPHA2 EPHA3 EPHA4 EPHA5 EPHA6 EPHA7 EPHA8 EPHB1 EPHB2 EPHB3 EPHB4 EPHB6 EPM2A ERBB2 ERBB3 ERBB4 ERN1 ETNK1 EXOSC10 FASTK FBP1 FBP2 FCSK FER FES FGFR1 FGFR2 FGFR3 FGFR4 FGR FHIT FLT1 FLT3 FLT4 FN3K FN3KRP FRK FRMPD2 FXN FYB1 FYN GAK GALK1 GALK2 GAP43 GCK GFRA2 GK GK2 GMFB GMFG GNE GRK1 GRK2 GRK3 GRK4 GRK5 GRK6 GRK7 GSK3A GSK3B GTF2H1 GUCY2C GUCY2D GUCY2F GUK1 HACD1 HASPIN HCK HIPK1 HIPK2 HIPK3 HIPK4 HK1 HK2 HK3 HSPB8 HUNK IGBP1 IGF1R IKBKB IKBKE IL2 ILK ILKAP IMPA1 IMPA2 INPP1 INPP4B INPP5B INPP5D INPP5J INSR INSRR IP6K1 IP6K2 IP6K3 IPMK IRAK1 IRAK2 IRAK3 IRS1 ITGB1 ITGB1BP1 ITK ITPK1 ITPKA ITPKB ITPKC JAK1 JAK2 JAK3 KALRN KDR KHK KIF13B KIT KSR2 LAMTOR3 LATS1 LATS2 LCK LCP2 LIMK1 LIMK2 LMTK1 LMTK2 LMTK3 LRRK1 LTK LYN MAGI3 MAK MALT1 MAP2K1 MAP2K2 MAP2K3 MAP2K4 MAP2K5 MAP2K6 MAP2K7 MAP3K1 MAP3K10 MAP3K11 MAP3K12 MAP3K13 MAP3K14 MAP3K2 MAP3K20 MAP3K3 MAP3K4 MAP3K5 MAP3K6 MAP3K7 MAP3K8 MAP3K9 MAP4K1 MAP4K2 MAP4K3 MAP4K4 MAP4K5 MAPK1 MAPK10 MAPK11 MAPK12 MAPK13 MAPK14 MAPK15 MAPK3 MAPK4 MAPK6 MAPK7 MAPK8 MAPK8IP1 MAPK8IP2 MAPK8IP3 MAPK9 MAPKAPK2 MAPKAPK3 MAPKAPK5 MARCHF4 MARK1 MARK2 MARK3 MARK4 MAST2 MAST3 MASTL MATK MBIP MECOM MELK MERTK MET MINK1 MINPP1 MKNK1 MKNK2 MOS MPP1 MPP2 MPP3 MPZL1 MRC2 MST1R MTM1 MTMR1 MTMR2 MTMR3 MTMR4 MTMR7 MTOR MUSK MVD MVK MYLK MYLK2 MYO3A MYO3B NAGK NBEA NEK1 NEK11 NEK2 NEK3 NEK4 NEK6 NEK7 NEK8 NEK9 NLK NME1 NME2 NME3 NME4 NME5 NME6 NME7 NME8 NPR1 NPR2 NRBP1 NRBP2 NRG3 NTF4 NTRK1 NTRK2 NTRK3 NUAK1 NUAK2 OCRL OSR1 PACSIN1 PAK1 PAK2 PAK3 PAK4 PAK5 PAK6 PANK1 PANK3 PANK4 PAPSS1 PAPSS2 PASK PBK PCK1 PCK2 PDGFRA PDGFRB PDIK1L PDK1 PDK2 PDK3 PDK4 PDLIM5 PDP1 PDP2 PDPK1 PDXK PFKFB1 PFKFB2 PFKFB3 PFKFB4 PFKL PFKM PFKP PGK1 PGK2 PHKA1 PHKA2 PHKG1 PHKG2 PHPT1 PI4K2A PI4K2B PI4KA PI4KB PICK1 PIK3C2A PIK3C2B PIK3C2G PIK3CA PIK3CB PIK3CG PIK3R1 PIK3R2 PIK3R3 PIK3R4 PIM1 PIM2 PINK1 PIP4K2A PIP4K2B PIP4K2C PIP5K1A PIP5KL1 PITPNM3 PKIA PKIB PKLR PKM PKMYT1 PKN1 PKN2 PKN3 PLK1 PLK2 PLK3 PLK4 PLPP1 PLPP2 PLPP3 PLPPR4 PMVK PNKP PON1 PON2 PPEF1 PPEF2 PPM1A PPM1B PPM1D PPM1E PPM1F PPM1G PPM1L PPME1 PPP1CA PPP1CB PPP1CC PPP1R11 PPP1R16B PPP1R1B PPP1R2 PPP1R2C PPP1R3C PPP1R7 PPP1R8 PPP2CA PPP2CB PPP2R1A PPP2R2A PPP2R2B PPP2R3A PPP2R3B PPP2R5A PPP2R5B PPP2R5C PPP2R5D PPP2R5E PPP3CA PPP3CC PPP3R1 PPP4C PPP5C PPP6C PRKAA1 PRKAA2 PRKACA PRKACB PRKACG PRKAG1 PRKAG3 PRKAR1A PRKAR2A PRKAR2B PRKCA PRKCB PRKCD PRKCE PRKCG PRKCH PRKCI PRKCQ PRKCSH PRKCZ PRKD1 PRKD2 PRKD3 PRKDC PRKG1 PRKG2 PRKRA PRKX PRP4K PRPS1 PRPS1L1 PRPS2 PRPSAP1 PRPSAP2 PSKH1 PSKH2 PSPH PTEN PTK2 PTK2B PTK6 PTK7 PTP4A1 PTP4A2 PTP4A3 PTPA PTPDC1 PTPN1 PTPN11 PTPN12 PTPN13 PTPN14 PTPN18 PTPN2 PTPN21 PTPN22 PTPN23 PTPN3 PTPN4 PTPN5 PTPN6 PTPN7 PTPN9 PTPRA PTPRB PTPRC PTPRD PTPRE PTPRF PTPRG PTPRH PTPRJ PTPRK PTPRM PTPRN PTPRN2 PTPRO PTPRR PTPRS PTPRT PTPRU PTPRZ1 PXK RAC1 RAF1 RAPGEF3 RAPGEF4 RASGRF2 RBKS RET RFK RIOK1 RIOK3 RIPK1 RIPK2 RIPK3 RIPK4 RNASEL RNGTT ROCK1 ROCK2 ROR1 ROR2 ROS1 RP2 RPRD1A RPS6KA1 RPS6KA2 RPS6KA3 RPS6KA4 RPS6KA5 RPS6KA6 RPS6KB1 RPS6KB2 RPS6KC1 RPS6KL1 RWDD2A RYK SAG SBF1 SCYL1 SCYL3 SEPHS1 SEPHS2 SGK1 SGK2 SGK3 SHC1 SHPK SIK2 SKAP1 SLK SMAD7 SMG1 SNRK SOCS1 SOCS5 SPA17 SPEG SPHK1 SPHK2 SQSTM1 SRC SRMS SRPK1 SRPK2 SRPK3 SSH3 STK10 STK11 STK16 STK17A STK17B STK24 STK25 STK3 STK31 STK32A STK32B STK32C STK33 STK35 STK36 STK38 STK38L STK39 STK4 STRADA STRADB STYK1 STYX STYXL1 SYK SYNJ1 SYNJ2 TAB1 TAF1 TAF1L TAOK3 TBK1 TEC TEK TESK1 TESK2 TEX14 TGFBR1 TGFBR2 THNSL1 TIE1 TJP2 TK1 TK2 TLK1 TLK2 TLR1 TLR3 TLR4 TLR6 TNFRSF10A TNIK TNK1 TNK2 TNNI3K TNS3 TP53RK TPK1 TPTE TPTE2 TRAT1 TRIB1 TRIB2 TRIB3 TRIO TRPM6 TRPM7 TSKS TSSK2 TSSK3 TSSK6 TTBK1 TTBK2 TTK TTN TWF1 TWF2 TXK TYK2 TYRO3 UCK1 UCKL1 UGP2 UHMK1 ULK1 ULK2 ULK4 VRK1 VRK2 VRK3 WEE1 WHR1 WIF1 WNK1 WNK2 WNK3 WNK4 XYLB YES1 YWHAH YWHAQ ZAP70 ZEB2

Column: pbio.3002930.s023.xlsx-Fig_1C-COPB2
Genes (881): AAK1 ABI1 ABL1 ABL2 ACP1 ACP2 ACP3 ACP4 ACP5 ACP6 ACVR1 ACVR1B ACVR1C ACVR2A ACVR2B ACVRL1 ACYP1 ACYP2 ADAM9 ADCK1 ADCK2 ADCK5 ADK ADRA1A ADRA1B ADRB2 AGTR2 AK1 AK2 AK3 AK5 AK7 AKAP1 AKAP11 AKAP13 AKAP3 AKAP4 AKAP5 AKAP6 AKAP7 AKAP8 AKT1 AKT2 AKT3 ALDH18A1 ALK ALPG ALPI ALPK2 ALPK3 ALPL ALPP AMHR2 ANGPT4 ANKK1 ANP32E APPL1 ARAF ATM ATR AURKA AURKB AURKC AVPR1A AVPR1B AXL AZU1 BCKDK BCR BDKRB2 BLK BLNK BMP2K BMPR1A BMPR1B BMPR2 BMX BPNT1 BRAF BRD2 BRDT BRSK2 BTK BUB1 BUB1B CALM3 CAMK1 CAMK1D CAMK1G CAMK2A CAMK2B CAMK2D CAMK2G CAMK4 CAMKK1 CAMKK2 CARD10 CARD14 CASK CCL2 CCL4 CD3E CD4 CD7 CDADC1 CDC14A CDC14B CDC25A CDC25B CDC25C CDC42BPA CDC42BPB CDC42BPG CDC42SE2 CDC7 CDK10 CDK11A CDK11B CDK12 CDK13 CDK14 CDK15 CDK16 CDK17 CDK18 CDK2 CDK20 CDK3 CDK4 CDK5 CDK5R1 CDK5R2 CDK5RAP1 CDK5RAP3 CDK6 CDK7 CDK8 CDK9 CDKL1 CDKL2 CDKL3 CDKL5 CDKN1A CDKN1B CDKN1C CDKN2B CDKN2C CDKN2D CDKN3 CERK CERT1 CHEK1 CHEK2 CHKA CHKB CHRM1 CHUK CILK1 CILP CINP CIT CKB CKM CKMT2 CKS1B CKS2 CLK1 CLK2 CLK3 CLK4 CMPK1 CNKSR1 COASY COQ8B CRKL CSF1R CSK CSNK1A1 CSNK1A1L CSNK1D CSNK1E CSNK1G1 CSNK1G2 CSNK1G3 CSNK2A1 CSNK2A2 CSNK2B CTDP1 CTDSPL2 CXCL10 DAPK1 DAPK2 DAPK3 DCK DCLK1 DDR1 DDR2 DGKA DGKB DGKD DGKE DGKG DGKI DGKQ DGKZ DGUOK DLG1 DLG2 DLG3 DLG4 DMPK DNAJC3 DNAJC6 DOK1 DTYMK DUSP1 DUSP10 DUSP11 DUSP12 DUSP14 DUSP15 DUSP18 DUSP19 DUSP2 DUSP21 DUSP22 DUSP23 DUSP3 DUSP4 DUSP5 DUSP6 DUSP7 DUSP8 DUT DYRK1A DYRK1B DYRK2 DYRK3 DYRK4 EDN2 EEF2K EGFR EIF2AK1 EIF2AK2 EIF2AK3 EIF2AK4 ELP1 ENPP1 ENPP2 ENPP3 ENPP4 ENPP5 ENPP6 ENPP7 EPHA1 EPHA2 EPHA3 EPHA4 EPHA5 EPHA6 EPHA7 EPHA8 EPHB1 EPHB2 EPHB3 EPHB4 EPHB6 EPM2A ERBB2 ERBB3 ERBB4 ERN1 ETNK1 EXOSC10 FASTK FBP1 FBP2 FCSK FER FES FGFR1 FGFR2 FGFR3 FGFR4 FGR FHIT FLT1 FLT3 FLT4 FN3K FN3KRP FRK FRMPD2 FXN FYB1 FYN GAK GALK1 GALK2 GAP43 GCK GFRA2 GK GK2 GMFB GMFG GNE GRK1 GRK2 GRK3 GRK4 GRK5 GRK6 GRK7 GSK3A GSK3B GTF2H1 GUCY2C GUCY2D GUCY2F GUK1 HACD1 HASPIN HCK HIPK1 HIPK2 HIPK3 HIPK4 HK1 HK2 HK3 HSPB8 HUNK IGBP1 IGF1R IKBKB IKBKE IL2 ILK ILKAP IMPA1 IMPA2 INPP1 INPP4B INPP5B INPP5D INPP5J INSR INSRR IP6K1 IP6K2 IP6K3 IPMK IRAK1 IRAK2 IRAK3 IRS1 ITGB1BP1 ITK ITPK1 ITPKA ITPKB ITPKC JAK1 JAK2 JAK3 KALRN KDR KHK KIF13B KIT KSR2 LAMTOR3 LATS1 LATS2 LCK LCP2 LIMK1 LIMK2 LMTK1 LMTK2 LMTK3 LRRK1 LTK LYN MAGI3 MAK MALT1 MAP2K1 MAP2K2 MAP2K3 MAP2K4 MAP2K5 MAP2K6 MAP2K7 MAP3K1 MAP3K10 MAP3K11 MAP3K12 MAP3K13 MAP3K14 MAP3K2 MAP3K20 MAP3K3 MAP3K4 MAP3K5 MAP3K6 MAP3K7 MAP3K8 MAP3K9 MAP4K1 MAP4K2 MAP4K3 MAP4K4 MAP4K5 MAPK1 MAPK10 MAPK11 MAPK12 MAPK13 MAPK14 MAPK15 MAPK3 MAPK4 MAPK6 MAPK7 MAPK8 MAPK8IP1 MAPK8IP2 MAPK8IP3 MAPK9 MAPKAPK2 MAPKAPK3 MAPKAPK5 MARCHF4 MARK1 MARK2 MARK3 MARK4 MAST2 MAST3 MASTL MATK MBIP MECOM MELK MERTK MET MINK1 MINPP1 MKNK1 MKNK2 MOS MPP1 MPP2 MPP3 MPZL1 MRC2 MST1R MTM1 MTMR1 MTMR2 MTMR3 MTMR4 MTMR7 MTOR MUSK MVD MVK MYLK MYLK2 MYO3A MYO3B NAGK NBEA NEK1 NEK11 NEK2 NEK3 NEK4 NEK6 NEK7 NEK8 NEK9 NLK NME1 NME2 NME3 NME4 NME5 NME6 NME7 NME8 NPR1 NPR2 NRBP1 NRBP2 NRG3 NTRK1 NTRK2 NTRK3 NUAK1 NUAK2 OCRL OSR1 PACSIN1 PAK1 PAK2 PAK3 PAK4 PAK5 PAK6 PANK1 PANK3 PANK4 PAPSS1 PAPSS2 PASK PBK PCK1 PCK2 PDGFRA PDGFRB PDIK1L PDK1 PDK2 PDK3 PDK4 PDLIM5 PDP1 PDP2 PDPK1 PDXK PFKFB1 PFKFB2 PFKFB3 PFKFB4 PFKL PFKM PFKP PGK1 PGK2 PHKA1 PHKA2 PHKG1 PHKG2 PHPT1 PI4K2A PI4K2B PI4KA PI4KB PICK1 PIK3C2A PIK3C2B PIK3C2G PIK3CA PIK3CB PIK3CG PIK3R1 PIK3R2 PIK3R3 PIK3R4 PIM1 PIM2 PINK1 PIP4K2A PIP4K2B PIP4K2C PIP5K1A PIP5KL1 PITPNM3 PKIA PKIB PKLR PKM PKMYT1 PKN1 PKN2 PKN3 PLK1 PLK2 PLK3 PLK4 PLPP1 PLPP2 PLPP3 PLPPR4 PMVK PNKP PON1 PON2 PPEF1 PPEF2 PPM1A PPM1B PPM1D PPM1E PPM1F PPM1G PPM1L PPME1 PPP1CA PPP1CB PPP1CC PPP1R11 PPP1R16B PPP1R1B PPP1R2 PPP1R2C PPP1R3C PPP1R7 PPP1R8 PPP2CA PPP2CB PPP2R1A PPP2R2A PPP2R2B PPP2R3A PPP2R3B PPP2R5A PPP2R5B PPP2R5C PPP2R5D PPP2R5E PPP3CA PPP3CC PPP3R1 PPP4C PPP5C PPP6C PRKAA1 PRKAA2 PRKACA PRKACB PRKACG PRKAG1 PRKAG3 PRKAR1A PRKAR2A PRKAR2B PRKCA PRKCB PRKCD PRKCE PRKCG PRKCH PRKCI PRKCQ PRKCSH PRKCZ PRKD1 PRKD2 PRKD3 PRKDC PRKG1 PRKG2 PRKRA PRKX PRP4K PRPS1 PRPS1L1 PRPS2 PRPSAP1 PRPSAP2 PSKH1 PSKH2 PSPH PTEN PTK2 PTK2B PTK6 PTK7 PTP4A1 PTP4A2 PTP4A3 PTPA PTPDC1 PTPN1 PTPN11 PTPN12 PTPN13 PTPN14 PTPN18 PTPN2 PTPN21 PTPN22 PTPN23 PTPN3 PTPN4 PTPN5 PTPN6 PTPN7 PTPN9 PTPRA PTPRB PTPRC PTPRD PTPRE PTPRF PTPRG PTPRH PTPRJ PTPRK PTPRM PTPRN PTPRN2 PTPRO PTPRR PTPRS PTPRT PTPRU PTPRZ1 PXK RAC1 RAF1 RAPGEF3 RAPGEF4 RASGRF2 RBKS RET RFK RIOK1 RIOK3 RIPK1 RIPK2 RIPK3 RIPK4 RNASEL RNGTT ROCK1 ROCK2 ROR1 ROR2 ROS1 RP2 RPRD1A RPS6KA1 RPS6KA2 RPS6KA3 RPS6KA4 RPS6KA5 RPS6KA6 RPS6KB1 RPS6KB2 RPS6KC1 RPS6KL1 RWDD2A RYK SAG SBF1 SCYL1 SCYL3 SEPHS1 SEPHS2 SGK1 SGK2 SGK3 SHC1 SHPK SIK2 SKAP1 SLK SMAD7 SMG1 SNRK SOCS1 SOCS5 SPA17 SPEG SPHK1 SPHK2 SQSTM1 SRC SRMS SRPK1 SRPK2 SRPK3 SSH3 STK10 STK11 STK16 STK17A STK17B STK24 STK25 STK3 STK31 STK32A STK32B STK32C STK33 STK35 STK36 STK38 STK38L STK39 STK4 STRADA STRADB STYK1 STYX STYXL1 SYK SYNJ1 SYNJ2 TAB1 TAF1 TAF1L TAOK3 TBK1 TEC TEK TESK1 TESK2 TEX14 TGFBR1 TGFBR2 THNSL1 TIE1 TJP2 TK1 TK2 TLK1 TLK2 TLR1 TLR3 TLR4 TLR6 TNFRSF10A TNIK TNK1 TNK2 TNNI3K TNS3 TP53RK TPK1 TPTE TPTE2 TRAT1 TRIB1 TRIB2 TRIB3 TRIO TRPM6 TRPM7 TSKS TSSK2 TSSK3 TSSK6 TTBK1 TTBK2 TTK TTN TWF1 TWF2 TXK TYK2 TYRO3 UCK1 UCKL1 UGP2 UHMK1 ULK1 ULK2 ULK4 VRK1 VRK2 VRK3 WEE1 WHR1 WIF1 WNK1 WNK2 WNK3 WNK4 XYLB YES1 YWHAH YWHAQ ZAP70 ZEB2

Column: pbio.3002930.s023.xlsx-Fig_1F-Unnamed_0
Genes (47): AKAP11 ALDH18A1 AURKB CDK16 CDK20 CDKN3 CIT COPB2 DCLK1 DGKE DLG4 DUSP8 EPHA4 EPHB2 EPHB4 EPM2A FASTK GRK1 INSR ITGB1 JAK3 LIMK2 MAP3K1 MARK2 MARK3 MET MPP3 NEK4 NTRK2 PAK1 PIK3C2A PKIB PPP1R7 PPP2R1A PRKAR1A PTK2B RAPGEF3 SCYL3 SRMS STK39 STKLD1 STRADB STYK1 TPK1 TWF1 UHMK1 ZAP70

Column: pbio.3002930.s031.xlsx-extended_data_fig_2a-Unnamed_0
Genes (885): AAK1 ABI1 ABL1 ABL2 ACP1 ACP2 ACP3 ACP4 ACP5 ACP6 ACVR1 ACVR1B ACVR1C ACVR2A ACVR2B ACVRL1 ACYP1 ACYP2 ADAM9 ADCK1 ADCK2 ADCK5 ADK ADRA1A ADRA1B ADRB2 AGTR2 AK1 AK2 AK3 AK5 AK7 AKAP1 AKAP11 AKAP13 AKAP3 AKAP4 AKAP5 AKAP6 AKAP7 AKAP8 AKT1 AKT2 AKT3 ALDH18A1 ALK ALPG ALPI ALPK2 ALPK3 ALPL ALPP AMHR2 ANGPT4 ANKK1 ANP32E APPL1 ARAF ATM ATR AURKA AURKB AURKC AVPR1A AVPR1B AXL AZU1 BCKDK BCR BDKRB2 BLK BLNK BMP2K BMPR1A BMPR1B BMPR2 BMX BPNT1 BRAF BRD2 BRDT BRSK2 BTK BUB1 BUB1B CALM3 CAMK1 CAMK1D CAMK1G CAMK2A CAMK2B CAMK2D CAMK2G CAMK4 CAMKK1 CAMKK2 CARD10 CARD14 CASK CCL2 CCL4 CD3E CD4 CD7 CDADC1 CDC14A CDC14B CDC25A CDC25B CDC25C CDC42BPA CDC42BPB CDC42BPG CDC42SE2 CDC7 CDK10 CDK11A CDK11B CDK12 CDK13 CDK14 CDK15 CDK16 CDK17 CDK18 CDK2 CDK20 CDK3 CDK4 CDK5 CDK5R1 CDK5R2 CDK5RAP1 CDK5RAP3 CDK6 CDK7 CDK8 CDK9 CDKL1 CDKL2 CDKL3 CDKL5 CDKN1A CDKN1B CDKN1C CDKN2B CDKN2C CDKN2D CDKN3 CERK CERT1 CHEK1 CHEK2 CHKA CHKB CHRM1 CHUK CILK1 CILP CINP CIT CKB CKM CKMT2 CKS1B CKS2 CLK1 CLK2 CLK3 CLK4 CMPK1 CNKSR1 COASY COPB2 COQ8B CRKL CSF1R CSK CSNK1A1 CSNK1A1L CSNK1D CSNK1E CSNK1G1 CSNK1G2 CSNK1G3 CSNK2A1 CSNK2A2 CSNK2B CTDP1 CTDSPL2 CXCL10 DAPK1 DAPK2 DAPK3 DCK DCLK1 DDR1 DDR2 DGKA DGKB DGKD DGKE DGKG DGKI DGKQ DGKZ DGUOK DLG1 DLG2 DLG3 DLG4 DMPK DNAJC3 DNAJC6 DNM1 DOK1 DTYMK DUSP1 DUSP10 DUSP11 DUSP12 DUSP14 DUSP15 DUSP18 DUSP19 DUSP2 DUSP21 DUSP22 DUSP23 DUSP3 DUSP4 DUSP5 DUSP6 DUSP7 DUSP8 DUT DYRK1A DYRK1B DYRK2 DYRK3 DYRK4 EDN2 EEF2K EGFR EIF2AK1 EIF2AK2 EIF2AK3 EIF2AK4 ELP1 ENPP1 ENPP2 ENPP3 ENPP4 ENPP5 ENPP6 ENPP7 EPHA1 EPHA2 EPHA3 EPHA4 EPHA5 EPHA6 EPHA7 EPHA8 EPHB1 EPHB2 EPHB3 EPHB4 EPHB6 EPM2A ERBB2 ERBB3 ERBB4 ERN1 ETNK1 EXOSC10 FASTK FBP1 FBP2 FCSK FER FES FGFR1 FGFR2 FGFR3 FGFR4 FGR FHIT FLT1 FLT3 FLT4 FN3K FN3KRP FRK FRMPD2 FXN FYB1 FYN GAK GALK1 GALK2 GAP43 GCK GFRA2 GK GK2 GMFB GMFG GNE GRK1 GRK2 GRK3 GRK4 GRK5 GRK6 GRK7 GSK3A GSK3B GTF2H1 GUCY2C GUCY2D GUCY2F GUK1 HACD1 HASPIN HCK HIPK1 HIPK2 HIPK3 HIPK4 HK1 HK2 HK3 HSPB8 HUNK IGBP1 IGF1R IKBKB IKBKE IL2 ILK ILKAP IMPA1 IMPA2 INPP1 INPP4B INPP5B INPP5D INPP5J INSR INSRR IP6K1 IP6K2 IP6K3 IPMK IRAK1 IRAK2 IRAK3 IRS1 ITGB1 ITGB1BP1 ITK ITPK1 ITPKA ITPKB ITPKC JAK1 JAK2 JAK3 KALRN KDR KHK KIF13B KIT KSR2 LAMTOR3 LATS1 LATS2 LCK LCP2 LIMK1 LIMK2 LMTK1 LMTK2 LMTK3 LRRK1 LTK LYN MAGI3 MAK MALT1 MAP2K1 MAP2K2 MAP2K3 MAP2K4 MAP2K5 MAP2K6 MAP2K7 MAP3K1 MAP3K10 MAP3K11 MAP3K12 MAP3K13 MAP3K14 MAP3K2 MAP3K20 MAP3K3 MAP3K4 MAP3K5 MAP3K6 MAP3K7 MAP3K8 MAP3K9 MAP4K1 MAP4K2 MAP4K3 MAP4K4 MAP4K5 MAPK1 MAPK10 MAPK11 MAPK12 MAPK13 MAPK14 MAPK15 MAPK3 MAPK4 MAPK6 MAPK7 MAPK8 MAPK8IP1 MAPK8IP2 MAPK8IP3 MAPK9 MAPKAPK2 MAPKAPK3 MAPKAPK5 MARCHF4 MARK1 MARK2 MARK3 MARK4 MAST2 MAST3 MASTL MATK MBIP MECOM MELK MERTK MET MINK1 MINPP1 MKNK1 MKNK2 MOS MPP1 MPP2 MPP3 MPZL1 MRC2 MST1R MTM1 MTMR1 MTMR2 MTMR3 MTMR4 MTMR7 MTOR MUSK MVD MVK MYLK MYLK2 MYO3A MYO3B NAGK NBEA NEK1 NEK11 NEK2 NEK3 NEK4 NEK6 NEK7 NEK8 NEK9 NLK NME1 NME2 NME3 NME4 NME5 NME6 NME7 NME8 NPR1 NPR2 NRBP1 NRBP2 NRG3 NTF4 NTRK1 NTRK2 NTRK3 NUAK1 NUAK2 OCRL OSR1 PACSIN1 PAK1 PAK2 PAK3 PAK4 PAK5 PAK6 PANK1 PANK3 PANK4 PAPSS1 PAPSS2 PASK PBK PCK1 PCK2 PDGFRA PDGFRB PDIK1L PDK1 PDK2 PDK3 PDK4 PDLIM5 PDP1 PDP2 PDPK1 PDXK PFKFB1 PFKFB2 PFKFB3 PFKFB4 PFKL PFKM PFKP PGK1 PGK2 PHKA1 PHKA2 PHKG1 PHKG2 PHPT1 PI4K2A PI4K2B PI4KA PI4KB PICK1 PIK3C2A PIK3C2B PIK3C2G PIK3CA PIK3CB PIK3CG PIK3R1 PIK3R2 PIK3R3 PIK3R4 PIM1 PIM2 PINK1 PIP4K2A PIP4K2B PIP4K2C PIP5K1A PIP5KL1 PITPNM3 PKIA PKIB PKLR PKM PKMYT1 PKN1 PKN2 PKN3 PLK1 PLK2 PLK3 PLK4 PLPP1 PLPP2 PLPP3 PLPPR4 PMVK PNKP PON1 PON2 PPEF1 PPEF2 PPM1A PPM1B PPM1D PPM1E PPM1F PPM1G PPM1L PPME1 PPP1CA PPP1CB PPP1CC PPP1R11 PPP1R16B PPP1R1B PPP1R2 PPP1R2C PPP1R3C PPP1R7 PPP1R8 PPP2CA PPP2CB PPP2R1A PPP2R2A PPP2R2B PPP2R3A PPP2R3B PPP2R5A PPP2R5B PPP2R5C PPP2R5D PPP2R5E PPP3CA PPP3CC PPP3R1 PPP4C PPP5C PPP6C PRKAA1 PRKAA2 PRKACA PRKACB PRKACG PRKAG1 PRKAG3 PRKAR1A PRKAR2A PRKAR2B PRKCA PRKCB PRKCD PRKCE PRKCG PRKCH PRKCI PRKCQ PRKCSH PRKCZ PRKD1 PRKD2 PRKD3 PRKDC PRKG1 PRKG2 PRKRA PRKX PRP4K PRPS1 PRPS1L1 PRPS2 PRPSAP1 PRPSAP2 PSKH1 PSKH2 PSPH PTEN PTK2 PTK2B PTK6 PTK7 PTP4A1 PTP4A2 PTP4A3 PTPA PTPDC1 PTPN1 PTPN11 PTPN12 PTPN13 PTPN14 PTPN18 PTPN2 PTPN21 PTPN22 PTPN23 PTPN3 PTPN4 PTPN5 PTPN6 PTPN7 PTPN9 PTPRA PTPRB PTPRC PTPRD PTPRE PTPRF PTPRG PTPRH PTPRJ PTPRK PTPRM PTPRN PTPRN2 PTPRO PTPRR PTPRS PTPRT PTPRU PTPRZ1 PXK RAC1 RAF1 RAPGEF3 RAPGEF4 RASGRF2 RBKS RET RFK RIOK1 RIOK3 RIPK1 RIPK2 RIPK3 RIPK4 RNASEL RNGTT ROCK1 ROCK2 ROR1 ROR2 ROS1 RP2 RPRD1A RPS6KA1 RPS6KA2 RPS6KA3 RPS6KA4 RPS6KA5 RPS6KA6 RPS6KB1 RPS6KB2 RPS6KC1 RPS6KL1 RWDD2A RYK SAG SBF1 SCYL1 SCYL3 SEPHS1 SEPHS2 SGK1 SGK2 SGK3 SHC1 SHPK SIK2 SKAP1 SLK SMAD7 SMG1 SNRK SOCS1 SOCS5 SPA17 SPEG SPHK1 SPHK2 SQSTM1 SRC SRMS SRPK1 SRPK2 SRPK3 SSH3 STK10 STK11 STK16 STK17A STK17B STK24 STK25 STK3 STK31 STK32A STK32B STK32C STK33 STK35 STK36 STK38 STK38L STK39 STK4 STRADA STRADB STYK1 STYX STYXL1 SYK SYNJ1 SYNJ2 TAB1 TAF1 TAF1L TAOK3 TBK1 TEC TEK TESK1 TESK2 TEX14 TGFBR1 TGFBR2 THNSL1 TIE1 TJP2 TK1 TK2 TLK1 TLK2 TLR1 TLR3 TLR4 TLR6 TNFRSF10A TNIK TNK1 TNK2 TNNI3K TNS3 TP53RK TPK1 TPTE TPTE2 TRAT1 TRIB1 TRIB2 TRIB3 TRIO TRPM6 TRPM7 TSKS TSSK2 TSSK3 TSSK6 TTBK1 TTBK2 TTK TTN TWF1 TWF2 TXK TYK2 TYRO3 UCK1 UCKL1 UGP2 UHMK1 ULK1 ULK2 ULK4 VRK1 VRK2 VRK3 WEE1 WHR1 WIF1 WNK1 WNK2 WNK3 WNK4 XYLB YES1 YWHAH YWHAQ ZAP70 ZEB2

Column: pbio.3002930.s031.xlsx-extended_data_fig_2b-Unnamed_0; pbio.3002930.s031.xlsx-extended_data_fig_2c-Unnamed_0
Genes (882): AAK1 ABI1 ABL1 ABL2 ACP1 ACP2 ACP3 ACP4 ACP5 ACP6 ACVR1 ACVR1B ACVR1C ACVR2A ACVR2B ACVRL1 ACYP1 ACYP2 ADAM9 ADCK1 ADCK2 ADCK5 ADK ADRA1A ADRA1B ADRB2 AGTR2 AK1 AK2 AK3 AK5 AK7 AKAP1 AKAP11 AKAP13 AKAP3 AKAP4 AKAP5 AKAP6 AKAP7 AKAP8 AKT1 AKT2 AKT3 ALDH18A1 ALK ALPG ALPI ALPK2 ALPK3 ALPL ALPP AMHR2 ANGPT4 ANKK1 ANP32E APPL1 ARAF ATM ATR AURKA AURKB AURKC AVPR1A AVPR1B AXL AZU1 BCKDK BCR BDKRB2 BLK BLNK BMP2K BMPR1A BMPR1B BMPR2 BMX BPNT1 BRAF BRD2 BRDT BRSK2 BTK BUB1 BUB1B CALM3 CAMK1 CAMK1D CAMK1G CAMK2A CAMK2B CAMK2D CAMK2G CAMK4 CAMKK1 CAMKK2 CARD10 CARD14 CASK CCL2 CCL4 CD3E CD4 CD7 CDADC1 CDC14A CDC14B CDC25A CDC25B CDC25C CDC42BPA CDC42BPB CDC42BPG CDC42SE2 CDC7 CDK10 CDK11A CDK11B CDK12 CDK13 CDK14 CDK15 CDK16 CDK17 CDK18 CDK2 CDK20 CDK3 CDK4 CDK5 CDK5R1 CDK5R2 CDK5RAP1 CDK5RAP3 CDK6 CDK7 CDK8 CDK9 CDKL1 CDKL2 CDKL3 CDKL5 CDKN1A CDKN1B CDKN1C CDKN2B CDKN2C CDKN2D CDKN3 CERK CERT1 CHEK1 CHEK2 CHKA CHKB CHRM1 CHUK CILK1 CILP CINP CIT CKB CKM CKMT2 CKS1B CKS2 CLK1 CLK2 CLK3 CLK4 CMPK1 CNKSR1 COASY COPB2 COQ8B CRKL CSF1R CSK CSNK1A1 CSNK1A1L CSNK1D CSNK1E CSNK1G1 CSNK1G2 CSNK1G3 CSNK2A1 CSNK2A2 CSNK2B CTDP1 CTDSPL2 CXCL10 DAPK1 DAPK2 DAPK3 DCK DCLK1 DDR1 DDR2 DGKA DGKB DGKD DGKE DGKG DGKI DGKQ DGKZ DGUOK DLG1 DLG2 DLG3 DLG4 DMPK DNAJC3 DNAJC6 DOK1 DTYMK DUSP1 DUSP10 DUSP11 DUSP12 DUSP14 DUSP15 DUSP18 DUSP19 DUSP2 DUSP21 DUSP22 DUSP23 DUSP3 DUSP4 DUSP5 DUSP6 DUSP7 DUSP8 DUT DYRK1A DYRK1B DYRK2 DYRK3 DYRK4 EDN2 EEF2K EGFR EIF2AK1 EIF2AK2 EIF2AK3 EIF2AK4 ELP1 ENPP1 ENPP2 ENPP3 ENPP4 ENPP5 ENPP6 ENPP7 EPHA1 EPHA2 EPHA3 EPHA4 EPHA5 EPHA6 EPHA7 EPHA8 EPHB1 EPHB2 EPHB3 EPHB4 EPHB6 EPM2A ERBB2 ERBB3 ERBB4 ERN1 ETNK1 EXOSC10 FASTK FBP1 FBP2 FCSK FER FES FGFR1 FGFR2 FGFR3 FGFR4 FGR FHIT FLT1 FLT3 FLT4 FN3K FN3KRP FRK FRMPD2 FXN FYB1 FYN GAK GALK1 GALK2 GAP43 GCK GFRA2 GK GK2 GMFB GMFG GNE GRK1 GRK2 GRK3 GRK4 GRK5 GRK6 GRK7 GSK3A GSK3B GTF2H1 GUCY2C GUCY2D GUCY2F GUK1 HACD1 HASPIN HCK HIPK1 HIPK2 HIPK3 HIPK4 HK1 HK2 HK3 HSPB8 HUNK IGBP1 IGF1R IKBKB IKBKE IL2 ILK ILKAP IMPA1 IMPA2 INPP1 INPP4B INPP5B INPP5D INPP5J INSR INSRR IP6K1 IP6K2 IP6K3 IPMK IRAK1 IRAK2 IRAK3 IRS1 ITGB1BP1 ITK ITPK1 ITPKA ITPKB ITPKC JAK1 JAK2 JAK3 KALRN KDR KHK KIF13B KIT KSR2 LAMTOR3 LATS1 LATS2 LCK LCP2 LIMK1 LIMK2 LMTK1 LMTK2 LMTK3 LRRK1 LTK LYN MAGI3 MAK MALT1 MAP2K1 MAP2K2 MAP2K3 MAP2K4 MAP2K5 MAP2K6 MAP2K7 MAP3K1 MAP3K10 MAP3K11 MAP3K12 MAP3K13 MAP3K14 MAP3K2 MAP3K20 MAP3K3 MAP3K4 MAP3K5 MAP3K6 MAP3K7 MAP3K8 MAP3K9 MAP4K1 MAP4K2 MAP4K3 MAP4K4 MAP4K5 MAPK1 MAPK10 MAPK11 MAPK12 MAPK13 MAPK14 MAPK15 MAPK3 MAPK4 MAPK6 MAPK7 MAPK8 MAPK8IP1 MAPK8IP2 MAPK8IP3 MAPK9 MAPKAPK2 MAPKAPK3 MAPKAPK5 MARCHF4 MARK1 MARK2 MARK3 MARK4 MAST2 MAST3 MASTL MATK MBIP MECOM MELK MERTK MET MINK1 MINPP1 MKNK1 MKNK2 MOS MPP1 MPP2 MPP3 MPZL1 MRC2 MST1R MTM1 MTMR1 MTMR2 MTMR3 MTMR4 MTMR7 MTOR MUSK MVD MVK MYLK MYLK2 MYO3A MYO3B NAGK NBEA NEK1 NEK11 NEK2 NEK3 NEK4 NEK6 NEK7 NEK8 NEK9 NLK NME1 NME2 NME3 NME4 NME5 NME6 NME7 NME8 NPR1 NPR2 NRBP1 NRBP2 NRG3 NTRK1 NTRK2 NTRK3 NUAK1 NUAK2 OCRL OSR1 PACSIN1 PAK1 PAK2 PAK3 PAK4 PAK5 PAK6 PANK1 PANK3 PANK4 PAPSS1 PAPSS2 PASK PBK PCK1 PCK2 PDGFRA PDGFRB PDIK1L PDK1 PDK2 PDK3 PDK4 PDLIM5 PDP1 PDP2 PDPK1 PDXK PFKFB1 PFKFB2 PFKFB3 PFKFB4 PFKL PFKM PFKP PGK1 PGK2 PHKA1 PHKA2 PHKG1 PHKG2 PHPT1 PI4K2A PI4K2B PI4KA PI4KB PICK1 PIK3C2A PIK3C2B PIK3C2G PIK3CA PIK3CB PIK3CG PIK3R1 PIK3R2 PIK3R3 PIK3R4 PIM1 PIM2 PINK1 PIP4K2A PIP4K2B PIP4K2C PIP5K1A PIP5KL1 PITPNM3 PKIA PKIB PKLR PKM PKMYT1 PKN1 PKN2 PKN3 PLK1 PLK2 PLK3 PLK4 PLPP1 PLPP2 PLPP3 PLPPR4 PMVK PNKP PON1 PON2 PPEF1 PPEF2 PPM1A PPM1B PPM1D PPM1E PPM1F PPM1G PPM1L PPME1 PPP1CA PPP1CB PPP1CC PPP1R11 PPP1R16B PPP1R1B PPP1R2 PPP1R2C PPP1R3C PPP1R7 PPP1R8 PPP2CA PPP2CB PPP2R1A PPP2R2A PPP2R2B PPP2R3A PPP2R3B PPP2R5A PPP2R5B PPP2R5C PPP2R5D PPP2R5E PPP3CA PPP3CC PPP3R1 PPP4C PPP5C PPP6C PRKAA1 PRKAA2 PRKACA PRKACB PRKACG PRKAG1 PRKAG3 PRKAR1A PRKAR2A PRKAR2B PRKCA PRKCB PRKCD PRKCE PRKCG PRKCH PRKCI PRKCQ PRKCSH PRKCZ PRKD1 PRKD2 PRKD3 PRKDC PRKG1 PRKG2 PRKRA PRKX PRP4K PRPS1 PRPS1L1 PRPS2 PRPSAP1 PRPSAP2 PSKH1 PSKH2 PSPH PTEN PTK2 PTK2B PTK6 PTK7 PTP4A1 PTP4A2 PTP4A3 PTPA PTPDC1 PTPN1 PTPN11 PTPN12 PTPN13 PTPN14 PTPN18 PTPN2 PTPN21 PTPN22 PTPN23 PTPN3 PTPN4 PTPN5 PTPN6 PTPN7 PTPN9 PTPRA PTPRB PTPRC PTPRD PTPRE PTPRF PTPRG PTPRH PTPRJ PTPRK PTPRM PTPRN PTPRN2 PTPRO PTPRR PTPRS PTPRT PTPRU PTPRZ1 PXK RAC1 RAF1 RAPGEF3 RAPGEF4 RASGRF2 RBKS RET RFK RIOK1 RIOK3 RIPK1 RIPK2 RIPK3 RIPK4 RNASEL RNGTT ROCK1 ROCK2 ROR1 ROR2 ROS1 RP2 RPRD1A RPS6KA1 RPS6KA2 RPS6KA3 RPS6KA4 RPS6KA5 RPS6KA6 RPS6KB1 RPS6KB2 RPS6KC1 RPS6KL1 RWDD2A RYK SAG SBF1 SCYL1 SCYL3 SEPHS1 SEPHS2 SGK1 SGK2 SGK3 SHC1 SHPK SIK2 SKAP1 SLK SMAD7 SMG1 SNRK SOCS1 SOCS5 SPA17 SPEG SPHK1 SPHK2 SQSTM1 SRC SRMS SRPK1 SRPK2 SRPK3 SSH3 STK10 STK11 STK16 STK17A STK17B STK24 STK25 STK3 STK31 STK32A STK32B STK32C STK33 STK35 STK36 STK38 STK38L STK39 STK4 STRADA STRADB STYK1 STYX STYXL1 SYK SYNJ1 SYNJ2 TAB1 TAF1 TAF1L TAOK3 TBK1 TEC TEK TESK1 TESK2 TEX14 TGFBR1 TGFBR2 THNSL1 TIE1 TJP2 TK1 TK2 TLK1 TLK2 TLR1 TLR3 TLR4 TLR6 TNFRSF10A TNIK TNK1 TNK2 TNNI3K TNS3 TP53RK TPK1 TPTE TPTE2 TRAT1 TRIB1 TRIB2 TRIB3 TRIO TRPM6 TRPM7 TSKS TSSK2 TSSK3 TSSK6 TTBK1 TTBK2 TTK TTN TWF1 TWF2 TXK TYK2 TYRO3 UCK1 UCKL1 UGP2 UHMK1 ULK1 ULK2 ULK4 VRK1 VRK2 VRK3 WEE1 WHR1 WIF1 WNK1 WNK2 WNK3 WNK4 XYLB YES1 YWHAH YWHAQ ZAP70 ZEB2

Column: pbio.3002930.s032.xlsx-extended_data_fig_3b-Unnamed_0
Genes (12): PPP2CA PPP2CB PPP2R1A PPP2R2A PPP2R2B PPP2R3A PPP2R5A PPP2R5B PPP2R5C PPP2R5D PPP2R5E PTPA
